Paper: PMC4316211
Gene lists read by software from the paper's tables and supplementary files (Rummagene). Names were converted to human gene symbols, whatever the organism studied; row order is not kept.

Column: v1.xml-Table_1-a_Proteins_enriched_in_ooSCC
Genes (27): TUBB2A CLTC DCLK2 ACTN1 KPNB1 ACTN4 TUBB TACC3 TUBB4B H1-8 NEXN TUBB3 H4C16 GTSE1 CLTB TUBA1A CAPZB DLGAP5 ACTB TUBA1C MYL6 TUBB6 MYO18A KIF2C TUBA4A ARPC2 VAPA

Column: v1.xml-Table_2-a_Proteins_with_expression_ooSCC_pmSCC
Genes (19): TUBB6 CLTC ARPC2 CLTB ACTN4 TUBA4A CAPZB ACTR2 GTSE1 KIF2C KPNB1 DLGAP5 MYL6 TUBA1A ACTN1 TUBA1C VAPA MYO18A ACTB
